Paper: PMC10960404
Gene lists read by software from the paper's tables and supplementary files (Rummagene). Names were converted to human gene symbols, whatever the organism studied; row order is not kept.

Column: 40659_2024_488_MOESM1_ESM.docx-0-Gene
Genes (15): BMPR2 GDF6 H2AZ1 LTBP1 NANOG PIK3R3 POU5F1 PTEN RPS6KB1 SKP1 SMAD1 SMAD2 SMAD3 SMAD5 TGFBR2
